Gene lists read by software from the paper's tables and supplementary files (Rummagene). Names were converted to human gene symbols, whatever the organism studied; row order is not kept.

Genes (665): TANK, ZNF7, TMEM39A, ZNF662, WASHC4, ZC3H14, CTDSPL2, TRANK1, SFR1, ZNF461, ZNF84, SLC25A29, NICN1, KLHDC1, GTF2H4, AP4B1, ZC3H7A, ZNF175, NDST2, EBPL, PUS7L, SLC35A5, OSCP1, METTL3, ZNF224, GOLGA8A, SRRM1, SREK1IP1, TSEN2, FMO3, APH1B, PPIG, NUP42, USP6, BMPER, AGAP5, SWT1, PVRIG, CAPRIN2, ALG10B, GABBR1, TMCO6, ZNF589, SNX1, ADCY4, FAM111A, RNF213, ZFYVE16, ARL10, ZNF785, ARID4B, WDR59, LMBRD1, KBTBD6, ZNF493, SLC10A7, LUC7L3, TP53INP1, CHD9, VPS36, CENATAC, EFHC1, MEGF10, PLPP6, DNAJC18, ATAT1, GAB3, ABCA10, NHLRC3, FNDC3A, ZSCAN25, MYO6, TTC14, CHKA, STRBP, FAM156A, CEP57L1, WDR48, SMARCAD1, PIGL, RBM26, AGAP4, TMEM135, TNFRSF19, SASH1, PAQR3, AASS, MAP3K2, BTAF1, PHF8, FAS, HNRNPU, ADCK1, ZGRF1, SPOUT1, LSM8, ALG11, LUC7L, UPF3A, ELK4, FRA10AC1, USP48, ZNF235, MACIR, PNISR, AMY1A, SF3A3, SENP1, TARBP1, LMLN, VPS4B, RBM6, ANKRD49, PLAGL1, NPHP3, ZNF605, ZNF780A, PPFIBP2, CAPRIN1, TPCN2, PGS1, DENND11, TUBD1, TTC23, ASAH2B, SLC35A1, UTY, RBMS2, PLCG1, GOLGA6L4, SMPD3, ZNF692, POT1, DCUN1D4, POLE, ATF2, REEP1, TGDS, ZNF544, RTTN, RBM5, ZNF251, MLLT10, PRPF39, PHIP, GARNL3, TRIM33, WDR11, DMXL1, TBL1XR1, HMBOX1, TMEM63A, SCAI, CASP2, PXK, ERBB4, RBM33, ARL17B, TENT4B, DSN1, GABPB2, LMBR1L, OBI1, ZKSCAN7, TMCO1, ZFYVE27, XRCC3, CCDC32, SLC8A1, ZNF107, AGAP6, RIC3, FAM156B, CAND1, RBM25, NAA16, AMY2A, IKBKB, CAPN10, RELCH, ZFP14, USP40, FAM76B, GARRE1, DTX3, EPB41L1, ZNF714, ECHDC2, ZNF512, COL4A3, ZSCAN30, SLC4A5, STAG3, DUSP11, ZNF331, RASA2, ANAPC4, SP1, DHX35, L3MBTL1, C1orf162, PTPRD, USP9Y, ZNF286A, SEC22A, MYO5C, HECTD4, INPP5B, MASP2, LTN1, RNASEL, APBB3, SPSB2, TIA1, ATG10, STARD9, MED8, NNAT, ATG16L2, SETMAR, TRMT44, BCLAF3, ZNF879, ZNF440, CARF, ZNF721, FAM8A1, CCNL2, BAZ2B, SH3YL1, TCHP, SREK1, LIMK2, CAPS2, SHPK, TMEM80, CILK1, DHRS3, GREB1L, IL17RB, NECAP1, TUG1, CREBZF, GCC2, GTF3C3, LENG8, SAMD9L, SUDS3, MSANTD2, ARFIP1, KLHL11, KRABD5, DIP2A, C2CD5, ZC2HC1A, STIM2, EML5, COG3, EIF2AK2, SPIN3, ORMDL1, WSB1, SAP30, ZNF112, ZNF160, MINPP1, NR2C1, JRK, GOLGA8N, DNHD1, CPNE1, ZNF514, PWP1, PLPP5, PAN2, EXOG, ACSL6, FAM234B, WDR91, TAF1, RFX3, AMIGO3, MCM8, ZBTB11, ZNF638, ZNF92, ITPRID2, COL7A1, ZNF765, MESD, KCNJ2, COIL, FUBP3, EXOC1, PAAF1, MPHOSPH9, PRICKLE4, GOLGA6L10, ZNF397, ABCC9, ATOSA, TTC17, ZNF100, USP37, C4orf33, NMRK1, OFD1, RWDD2A, SLC25A45, GTF2H2, ANKAR, POGZ, SPIN2B, NEMP1, BROX, ZBTB33, IFT80, HYCC2, ZNF471, AMT, NAV1, EXTL2, GTF2H2C, TRO, MON2, TDP2, RNPC3, COX18, TENT2, ZMAT1, SLC25A17, ARGLU1, CCP110, EXOSC8, ADCY6, CLK2, TMEM128, TBCEL, SRRM2, MYSM1, NRIP2, EPOR, AMY2B, EBF3, RNF217, INO80D, KMT5B, PYROXD1, RBFOX2, TIGD1, CSPP1, ZBTB25, PPP1R12A, WDR89, GOLGA8R, ANKRD44, TMEM218, PLCB4, MIPOL1, ZNF267, ZNF81, NFE2L3, LGI4, NUP160, BDH2, ZNF449, BET1, SLC25A36, APOD, KRCC1, GATAD1, CEACAM19, AMY1B, RAPGEFL1, SEC16B, PARN, RPA3, CCDC121, PDCL, RAPGEF6, PPP1R3E, SUPT3H, BRWD3, GOLGA6L9, FAM184B, SFXN5, COL4A4, ARHGEF25, GPALPP1, TUBE1, EPB41L5, ALS2CL, CEP95, SENP7, KIN, WDR27, AMY1C, ZNF451, RBM48, SAYSD1, PTBP2, UNC119B, CAMKMT, SLC61A1, ZNF793, ZNF552, ZNF195, PMS1, SMC6, ETAA1, SLC18B1, ATM, CXorf38, ZNF484, ZNF441, NAPB, SPRY3, CCDC14, RFWD3, CNTRL, ZNF320, POU2F1, TRIM66, CFLAR, KCTD3, VPS45, PAN3, DNAH1, ZNF337, ATXN7L2, EMSY, ZNF37A, SNRNP70, STX16, DOCK3, RBM4, RSRP1, NPAT, INTU, MCM6, GPATCH2, SH2D1B, ZNF780B, NIPA1, ACAP2, FRS2, DMTF1, TMED8, MYO15B, ABCA9, ARRDC3, SAXO6, COL27A1, PHC3, FNBP4, MLH3, OSBPL7, NR2C2, NXF1, ABCA6, PRPF3, ANGEL1, OPHN1, SLC25A28, ZKSCAN8, CCDC82, UFL1, N4BP2L1, ANKRD13C, CDK13, PKN2, INVS, FCHO2, GEMIN8, KAT2A, NISCH, TRAPPC2, SLC35B3, PROSER1, ANAPC7, FAIM, BLZF1, CMSS1, ZNF234, RMDN2, HACE1, RWDD3, CSAD, THUMPD1, ZNF654, ANKRD52, SERINC4, NUP43, HMGB2, BTBD3, ZNF333, ZC3H11A, ZNF268, PDE4C, U2AF1L4, MALT1, NIPAL2, TMEM254, GOLGA7B, IFT172, MAP3K13, FGFR1OP2, RBBP9, LINS1, METTL17, NKAPL, STK35, PCGF3, CDC23, USP49, ZNF24, ZNF10, SLC30A7, ZBTB1, UNC13B, RAB3D, ARHGAP32, THOC2, ARL17A, SETD5, MFSD8, ZNF226, MPHOSPH8, USP3, ZNF140, ZNF518A, TMEM260, CDK19, ZNF546, MICAL3, SRSF11, CLK4, AKAP10, TAPBPL, ZNF155, C3orf38, DNAL1, TTC31, PLEKHA8, ZBED8, OGA, SPDYE6, CADM1, ZNF3, THOC1, NASP, HSPBAP1, LAS1L, COL28A1, FAM161A, SYTL3, CEP78, LCLAT1, ATXN3, ABCC5, ST7L, UBXN7, GOLGA8O, ZNF791, SUPT7L, GGCX, ZNF211, ANKZF1, ANKRD10, ZNF264, HIF3A, MCTS1, ZMYM1, GOLGA8B, VPS54, DMRTA1, VAMP1, CYP2R1, PAXIP1, CEP44, CDH23, DNAJB14, STAT2, ZNF417, ITIH6, RRAGB, MTX3, CCNT2, GPRASP1, ZDHHC21, STK36, NKTR, JKAMP, TMTC3, HOXB3, ZFP28, ZNF280D, ZNF567, FKTN, DCAF16, RNF207, NUSAP1, INTS8, ABITRAM, MAMDC4, ITFG2, NRBP2, POLI, ERMARD, MRE11, WDR83, TAF1L, MDM4, LRIG2, CDKL3, VCPKMT, POLR3F, EMC10, RAD54L2, ZNF700, ZNF248, DHX58, TRIM52, KDM5D, DCAF17, PIK3C2A, KIF27, TMEM220, MATCAP2, DCAF10, DTWD1, ZNF565, ZSCAN9, ZNF564, ANKS1A, TRIM13, ETNK1, CFAP44, CLK1, SEPSECS, KLF8, GEN1, ASTE1, RAD52, ZFP3, CEP290, ZNF83, AVIL, PDE5A, COL4A5, CPSF7, ANKRD36, CCDC66, ABCD4, DENND2C, ZNF841, GK5, MED23, AGAP9, RFC5, DPH7, TRMT10B, NUP85, PRDM10, NINL
Column: aging-12-102653-s004..xlsx-M4-Corresponding_approved_gene_symbol; aging-12-102653-s004..xlsx-M4-Associated_HGNC_ID; aging-12-102653-s004..xlsx-M4-Associated_Ensembl_ID
Caption: muscle (Figure 1). Lists of all genes comprising each module can be viewed in **Supplementary Table 1**

Genes (58): ATRNL1, MTDH, ANKS1B, TOM1L2, MITF, MBTPS2, TMOD1, ZC3H12C, CMYA5, CALCOCO1, LOC101060212, ZFYVE9, PATL1, NDFIP1, ADAM23, MYH8, MED14, MLXIP, GREM2, MYBPC2, CAP2, USP14, USP24, HECTD1, MYOM2, TOB1, MYH4, USP9X, WNT4, CUL3, MYH3, TRIP12, RDX, HEXIM1, PKDCC, CALM1, CHAF1B, SLC49A4, ARID1B, TMED10, ZBED6, MYH13, CAPN3, NCK2, MEF2A, CTNNA3, ARNT2, ZRANB1, JPH1, DHX40, LRRC30, STAT5B, IDE, CIB2, SEC24B, NBAS, DHFR, MYH1
Column: aging-12-102653-s004..xlsx-M5-HGNC_gene_symbol
Caption: muscle (Figure 1). Lists of all genes comprising each module can be viewed in **Supplementary Table 1**

Genes (57): ZBED6, STAT5B, WNT4, HEXIM1, CIB2, SEC24B, TRIP12, ATRNL1, MTDH, USP9X, MYH1, MITF, CALCOCO1, CAPN3, CAP2, HECTD1, MYH8, CMYA5, IDE, TMED10, CHAF1B, TOB1, CALM1, MYH13, DHX40, RDX, ARID1B, NCK2, TMOD1, ARNT2, NDFIP1, ZRANB1, PATL1, ZFYVE9, CTNNA3, TOM1L2, MBTPS2, MYBPC2, MED14, USP24, PKDCC, MYOM2, MLXIP, USP14, MEF2A, ZC3H12C, NBAS, ANKS1B, GREM2, SLC49A4, ADAM23, JPH1, CUL3, LRRC30, MYH4, MYH3, DHFR
Column: aging-12-102653-s004..xlsx-M5-Corresponding_approved_gene_symbol; aging-12-102653-s004..xlsx-M5-Associated_HGNC_ID; aging-12-102653-s004..xlsx-M5-Associated_Ensembl_ID
Caption: muscle (Figure 1). Lists of all genes comprising each module can be viewed in **Supplementary Table 1**

Genes (28): PSMC3, PRDX1, GUK1, CLTB, GTF3A, PSMB3, HSD17B10, ARL2, PSMC1, MIEN1, TTL, LSM4, LRRC23, PSMD14, ATG101, PARD6A, PSMB6, ZNHIT1, SLC35B1, PSMB7, CDK2AP1, COPZ2, NUTF2, PSMA7, PSMD7, ARF5, TMEM160, PSMD4
Column: aging-12-102653-s004..xlsx-M6-HGNC_gene_symbol; aging-12-102653-s004..xlsx-M6-Corresponding_approved_gene_symbol; aging-12-102653-s004..xlsx-M6-Associated_HGNC_ID; aging-12-102653-s004..xlsx-M6-Associated_Ensembl_ID
Caption: muscle (Figure 1). Lists of all genes comprising each module can be viewed in **Supplementary Table 1**

Genes (27): ZNF415, FUT1, KANK3, AGAP2, ISOC1, ITGA6, BCL6B, CD36, PCDH12, BST2, VPS37B, SH2D3C, TCF15, CA4, RASIP1, ISG15, ZNF254, TMEM88, KLF2, REEP2, C1QTNF9, GPIHBP1, TEAD2, SLC25A40, ICAM2, NHERF2, PKD1L1
Column: aging-12-102653-s004..xlsx-M7-HGNC_gene_symbol; aging-12-102653-s004..xlsx-M7-Corresponding_approved_gene_symbol; aging-12-102653-s004..xlsx-M7-Associated_HGNC_ID; aging-12-102653-s004..xlsx-M7-Associated_Ensembl_ID
Caption: muscle (Figure 1). Lists of all genes comprising each module can be viewed in **Supplementary Table 1**

Genes (202): MAPK1IP1L, RNF6, TNFRSF1B, DUSP16, NOP2, ZMIZ1, KCNQ4, NUP153, PHF1, SMARCA5, SOCS7, PCNT, ATP2B1, ESCO1, PDXK, ARHGAP17, FLNC, SSH1, ZNF473, RAB35, CNKSR2, ARHGAP26, NOL10, PDLIM3, LNPEP, URB2, MGA, HNRNPM, SORT1, SPIRE1, ANKRD17, PRAG1, ARHGAP23, PXN, TXNDC11, FUS, ENOX1, SLC9A1, SLC15A4, HNRNPK, SIPA1L3, LITAF, PPP2R1B, LARP4B, PPP1R3C, FAM219B, C19orf44, ETV5, CLIP1, HNRNPU, CERS6, TBC1D22B, TRIM27, NEXN, MAP3K7CL, TNFAIP3, PPARD, FZD8, ZNF697, CRIM1, PRXL2C, SIK2, SUGP2, KCTD20, MIEF1, ARVCF, CDK12, SLC38A7, MAP7D3, POLDIP3, NRG2, XPO5, EZR, ARMCX1, KLHL29, MAP10, UTP4, CERK, SLC36A1, MBP, ZXDC, FAM20C, CDC42EP3, KLHL25, NANS, TERF2IP, MED9, P2RY2, POTEM, PIK3CB, SAMD4A, LARS1, EIF2AK4, UBP1, MAP3K14, SH3BP5, ARHGEF12, PALMD, TLE4, XRN2, TMT1A, UBR5, SLC66A1, PABPN1, DAPK3, CSPG4, ZNF462, ZNF263, ESYT2, PI4K2A, TANGO2, ZNRF3, ABHD4, HPCAL4, PPP4R3A, WWOX, HECA, BCAR1, QSOX2, HPRT1, PTPN3, EXOC6B, ITSN2, MFHAS1, MNT, TUBB4B, SNX9, IPPK, XIAP, SPEN, FOXO1, CITED2, JOSD1, KLHL34, AUTS2, ZNF408, USP36, CASKIN2, MYBPH, NOB1, CHD7, RPN2, ESYT1, P2RX5, DUSP8, ADAMTSL5, RRP12, DDX28, ZBTB2, BACH2, CPED1, ACSL3, RBM8A, HARS1, MAP3K9, ZNF317, DYRK1A, DIDO1, SLCO5A1, PRPF4, SCFD2, KMT2E, GRWD1, AKIRIN1, ADGRE2, CDCA7, ZNF367, URGCP, ZNF764, BDP1, ZBTB35, PIGW, DLG5, ACTR3B, PDCD11, ZNF778, BMPR1A, ALPK3, LRP4, CHST3, FAM219A, NOP56, SCAPER, TTC28, FGF6, KCNN3, PRKAR1A, CDKN1A, AGO2, ERAP1, EIF2B4, PLA2G15, SEC31A, ABL2, ZNF275, RBM10, TIGD5, PHC2, RBM14, DOK7, ANKRD28, PLPP1
Column: aging-12-102653-s004..xlsx-M8-HGNC_gene_symbol
Caption: muscle (Figure 1). Lists of all genes comprising each module can be viewed in **Supplementary Table 1**

Genes (203): SAMD4A, ALPK3, RBM10, LITAF, FLNC, SOCS7, TTC28, ACTR3B, ZNF263, KLHL34, PCNT, NOB1, BACH2, TMT1A, HNRNPK, ARHGAP26, NRG2, SMARCA5, FZD8, TIGD5, DUSP8, KLHL29, RBM8A, SEC31A, MAP3K9, RPN2, UTP4, DLG5, MAPK1IP1L, USP36, MAP10, MIEF1, SLC38A7, SSH1, KMT2E, BDP1, EIF2AK4, ZMIZ1, JOSD1, EZR, ZNF367, CNKSR2, MGA, SPEN, CSPG4, LRP4, ETV5, DAPK3, CRIM1, ZNF408, ITSN2, TXNDC11, TERF2IP, ZNF462, HPCAL4, ARHGAP17, HARS1, POLDIP3, DDX28, P2RX5, PPP1R3C, ZNF697, XRN2, EXOC6B, CASKIN2, NOP56, PDLIM3, PRPF4, SLC66A1, FAM219B, LNPEP, ZBTB2, PRXL2C, NEXN, CDC42EP3, ERAP1, SCFD2, QSOX2, ADAMTSL5, ACSL3, ARHGEF12, XIAP, FOXO1, MYBPH, FAM219A, XPO5, WWOX, HECA, URGCP, ESYT1, ARHGAP23, TRIM27, MFHAS1, PDXK, PIGW, RBM14, ZNF317, CDCA7, SPIRE1, TNFRSF1B, ANKRD28, SH3BP5, UBR5, ZNF778, CPED1, DIDO1, DUSP16, SUGP2, PTPN3, C19orf44, SIK2, AUTS2, HNRNPU, PHF1, PRKAR1A, SLCO5A1, TBC1D22B, ABL2, CHD7, RRP12, PABPN1, URB2, KCNQ4, AGO2, SLC9A1, CITED2, TNFAIP3, EIF2B4, FAM20C, ZXDC, NUP153, BCAR1, HNRNPM, CDK12, FGF6, BMPR1A, ZBTB35, P2RY2, SLC15A4, TANGO2, LARS1, MNT, RNF6, CLIP1, NOP2, FUS, CERS6, SIPA1L3, GRWD1, ESYT2, PXN, MBP, KLHL25, ATP2B1, NOL10, PALMD, PLPP1, ESCO1, LARP4B, ZNRF3, UBP1, SORT1, POTEM, PPARD, TLE4, SNX9, SCAPER, ADGRE2, MAP3K14, ADGRE5, TUBB4B, IPPK, PLA2G15, ANKRD17, DYRK1A, PHC2, HPRT1, MAP3K7CL, NANS, PPP4R3A, ZNF473, PDCD11, SLC36A1, PI4K2A, PPP2R1B, ZNF764, RAB35, ARMCX1, ENOX1, KCNN3, CHST3, DOK7, PIK3CB, AKIRIN1, ABHD4, ARVCF, ZNF275, CDKN1A, PRAG1, MED9, MAP7D3, CERK, KCTD20
Column: aging-12-102653-s004..xlsx-M8-Corresponding_approved_gene_symbol; aging-12-102653-s004..xlsx-M8-Associated_HGNC_ID; aging-12-102653-s004..xlsx-M8-Associated_Ensembl_ID
Caption: muscle (Figure 1). Lists of all genes comprising each module can be viewed in **Supplementary Table 1**

Genes (563): PDHA1, MCCC2, RTN4IP1, SNUPN, MRPS18B, MECR, COQ2, TMEM47, ENPP5, EOLA1, PNKD, CDKN1C, GEMIN7, MRPL22, SHMT1, MRPL41, TIMM13, NDUFAF3, HES6, CARNMT1, NDUFS6, METTL2A, MTFP1, HYAL1, NDUFA10, TRPT1, SLC25A30, COX11, VAMP3, EID1, PTER, PRADC1, TIMMDC1, RHOU, TPMT, METTL15, SELENBP1, LACTB2, UBB, SERPINA5, MMACHC, PSPH, ME2, TBC1D7, LYPLA1, UBR2, TRAPPC11, MRPS7, SLC25A3, ABHD18, FAM114A2, SERAC1, COX14, SLC25A4, PTPN20, ATP6V1E1, MTIF2, MTX2, CACYBP, MDH1, HIBADH, SLC30A9, PDHB, DCTPP1, ATP5PB, CKMT2, TMEM230, CD274, RBKS, GTF2F2, EMC9, SMG8, MB, CYB5B, MRPS35, PFDN1, FITM1, AGTPBP1, L2HGDH, NDUFA9, PDHX, CHCHD3, UCKL1, GSTM3, ACOT8, INCA1, GATB, COPS8, SUPV3L1, PUDP, RNF14, HMOX2, PTPN4, HNRNPA2B1, ETFDH, FASTKD5, CHCHD10, GOT1, PCCA, PAQR4, GCAT, COG2, WBP4, DCAF8L1, RPP25L, ACP1, COPS3, STOML2, HDDC3, GFM1, PXMP2, SNAPC3, DDT, RMP64, BNIP3, PDZD9, NDUFAF8, UQCRC2, GTPBP8, NUDT8, ICAM3, DHRS4, NDUFB5, MRPL57, ETFA, CLYBL, ACAT1, MRPS17, SDHC, DYRK4, AURKA, MRPS24, HIGD2A, TFB2M, ISCA1, SUGCT, POLR2J2, LPL, PTGR2, PHB1, PRDX3, C1orf122, SAP18, NDUFAB1, MED20, CARS2, UQCC5, METAP2, OXNAD1, EGFLAM, RAB4A, ISOC2, ABCC6, FOXRED1, TMEM150A, MFF, IL11RA, MPHOSPH6, SPAG7, NUBP1, AIFM1, TRAPPC5, C6orf136, GLO1, RNLS, HS3ST5, LTA4H, NDUFV2, TMTC4, METAP1D, VDAC2, NDUFS7, CDK15, KLF12, NT5C3B, RNF5, NADK2, PIK3C2B, PEX7, NAPEPLD, PHPT1, MRPL58, ANAPC15, FTCDNL1, ATP5F1B, VDAC1, MAPDA, SNRNP25, ATP5F1A, MPC2, COPB2, TOMM40L, EOLA2, ELP5, AAMDC, MYL12A, CKB, MRPL19, FAM185A, NUDT9, IMMT, ALKBH3, USP4, CBR4, RAD1, PIH1D1, INIP, DARS2, MAP6D1, ARL1, CPEB3, SMIM20, WDR83OS, CYC1, SLC38A2, MTRES1, ECI2, ZMAT5, PMF1, PCBD2, MAP2K4, SNAPC5, UAP1, ZC3H8, MRPS15, GINM1, VDAC3, LMO1, NARS1, LRRC39, HSDL1, SDHB, ARMC1, DRG1, NDUFS8, MRPS9, MTG1, UGP2, ATPAF1, PLPBP, LDHD, QRSL1, VTI1B, CA14, KCNB1, HPCAL1, SLC25A19, KLHL31, CNOT7, PNPLA4, ZNF808, FTH1, SLC25A12, NDUFAF7, ZNF511, LAMTOR1, NREP, ALKBH8, GGCT, CSTF2T, ETHE1, DCAF8L2, CENPL, LRRC28, PDSS1, SPRYD4, MRPS5, CCDC125, LOC102724023, RCN2, APOO, COQ9, METTL21A, FDX1, TMEM185A, MRPL16, DHRSX, TIMM21, DZIP3, COQ3, RWDD2B, PLAAT1, CHCHD2, ITGB1BP2, ATPSCKMT, EFR3B, P2RY1, ME3, HINT2, FLAD1, C16orf95, MPC1, FBXO44, MSRB2, UQCC3, SNX3, MTERF4, ETFBKMT, JTB, DNAAF10, RMND1, PTPMT1, BOLL, CCDC91, CWC27, BAD, ISCA2, CYCS, FNDC5, UQCRC1, PLRG1, KIFBP, EEF1G, SIVA1, NUDT6, SNX24, COX4I1, NKIRAS1, STRADB, NDUFAF6, AKAP19, TPD52L1, UBA5, HMBS, C10orf143, LIAS, TRNP1, ARV1, NDUFC1, ATP5MC1, ACAP1, COQ6, ENY2, NDUFB11, GATD3, APOOL, CEBPD, LDLRAD4, BCKDHB, SLC25A11, NDUFV1, RPS6KC1, ZDHHC16, PPT2, ATP5MC3, SMPX, ZDHHC4, ARHGEF6, RNF141, SKIC8, NDUFS3, ECHDC1, BANF1, GSTZ1, EMC4, DNM1L, NIPA2, EIF2D, PEX3, NEMF, CA3, SPX, SYNGR1, EIF3K, C15orf61, NUDT13, BIVM, COPRS, GALE, SCP2, SNF8, RAP2A, COX5A, SIRT5, CHCHD7, OXA1L, STIMATE, FKBP3, ABHD1, ALKBH7, MTO1, HSBP1L1, NDUFB7, SUCLA2, HARS2, XPA, ALDH1A1, IDI2, MRFAP1, KICS2, ZCCHC3, NIPSNAP2, NDUFS1, DLST, ZCWPW2, GRPEL1, MRPS18A, AFG1L, EIF4EBP1, PRDX5, PPP1CC, PIK3C3, TTC5, GPR155, NDUFS2, RBM17, PPP1R16A, FAM149B1, MRS2, LONRF1, FASTKD1, MCUR1, CEP20, C17orf75, ETFB, UROD, ATPAF2, ACADM, CAV3, MASP1, CEP76, TSFM, MICOS10, MMUT, PTCD3, SDHAF2, SUCLG2, AUH, LYRM1, AKAP7, GYPC, CINP, CLASP2, HCFC1R1, CMAS, HEATR5A, CDKN2C, DDTL, SELENOS, SUCLG1, OTUD3, DNAJC25, RGN, COX8A, RRP36, VEGFB, FRMPD1, FH, PPP1R1A, MYORG, DLD, UQCC1, FHIT, SH3BGR, FBXO6, TACO1, SURF1, NDUFA11, ANAPC16, PIGX, SPRN, ANKRD26, TRIM16, PMPCB, EIF2B3, FASTKD4, AP5M1, RNF144A, MICU2, TXN2, NCBP2AS2, NTAQ1, FAHD1, PTCD2, ANK1, KIF22, GTF2IRD2B, ABHD14A, LYRM7, NDUFB10, MRPL35, DELE1, WDR45, ADHFE1, SHF, LIPT2, UQCRFS1, RNF130, DESI2, DLAT, RALGPS1, MLEC, GLRX5, HOXA10, CNOT6, TAF13, CA2, BDH1, DPH5, GALK2, CISD3, MICOS13, NME6, MIMS1, ATP5PO, HDIP1, MRPS12, DECR1, COQ10A, POLR3K, AOPEP, GLUD1, MRPL44, EIF1B, ARPC5L, RAD17, DHRS4L2, STYX, MIMS2, FLRT3, HCCS, TARS1, RBM18, COX19, ACAD9, PPIF, CNEP1R1, GTF2IRD2, TFRC, DBT, AQP4, MTFR1L, SUPT4H1, GOT2, GHITM, MAP2K6, MTARC2, GSTK1, ASPA, NDUFA8, NDUFB8, PPIE, MCMDC2, WDR47, TMEM242, SMCO1, SMIM8, MKKS, RPS19BP1, SPRYD7, PRORP, TIMM17A, MRPS22, B3GALT1, CPPED1, RCCD1, HLTF, NIPSNAP3B, PHYH, ITGB6, GFM2, ISCU, UQCR10
Column: aging-12-102653-s004..xlsx-M9-HGNC_gene_symbol
Caption: muscle (Figure 1). Lists of all genes comprising each module can be viewed in **Supplementary Table 1**

Genes (563): MDH1, MTG1, SPX, MICOS13, MICOS10, ARPC5L, PPP1R1A, FRMPD1, PHB1, MAP6D1, GCAT, RGN, PDSS1, MRPL58, IL11RA, PLPBP, SNRNP25, LYRM1, FMC1, HCFC1R1, LACTB2, NDUFC1, CWC27, EMC9, CNOT6, CHCHD7, POLR3K, CD274, LYRM7, RNF14, METTL2A, NDUFB5, TMEM150A, AIFM1, ACAT1, CKB, MCMDC2, RAB4A, MRPL57, AP5M1, EOLA2, UBA5, NUDT6, GEMIN7, SLC30A9, RNF141, ALDH1A1, ASPA, TRAPPC5, ENPP5, MTX2, USP4, MRPS15, ETHE1, NIPA2, LDLRAD4, STOML2, CCDC125, MASP1, PPIE, BOLL, SELENBP1, ACADM, EMC4, SPAG7, FAM185A, ZDHHC16, ETFA, MMACHC, MMUT, KCNB1, UBB, TPD52L1, HPCAL1, SAP18, RAD1, CPPED1, POLR2J2, COX11, NDUFS7, SMCO1, SUCLG1, FITM1, TAF13, SNAPC3, NDUFB10, EID1, TARS1, DDTL, ZDHHC4, PNKD, MTARC2, FAM114A2, MIMS2, PPP1CC, C15orf61, ETFB, PDHX, C10orf143, ACAD9, ATP6V1E1, HIBADH, MRPS9, GLO1, SUCLG2, TFRC, CA3, NDUFS3, HIGD2A, MPC1, STIMATE, MECR, CYCS, NDUFAB1, WDR83OS, CEBPD, DBT, ETFDH, ARV1, NDUFAF3, TXN2, KLHL31, OTUD3, MRPS7, SLC25A4, GSTK1, NDUFAF7, FKBP3, MCCC2, NUBP1, LONRF1, SHF, CARS2, ISCU, METTL21A, COX5A, UROD, MRPS24, SIVA1, VDAC2, ABHD18, RNF5, RTN4IP1, TMEM185A, HNRNPA2B1, CINP, MTIF2, ANK1, CA14, RHOU, ARL1, MTFR1L, MTERF4, RCCD1, FBXO6, ARMC1, TOMM40L, VDAC3, MRPS17, GATD3, MPHOSPH6, LIAS, PIK3C2B, FOXRED1, COQ6, UBR2, MRPL44, NKIRAS1, MED20, CNOT7, HES6, PMF1, UQCRFS1, C1orf122, AOPEP, SCP2, DZIP3, PCCA, FHIT, TBC1D7, GTPBP8, KLF12, LPL, ENY2, OXNAD1, PIK3C3, VAMP3, SURF1, CHCHD3, ZCWPW2, KIFBP, ABHD1, EEF1G, GALE, GHITM, RPP25L, AKAP19, MRPS12, ZNF808, ISCA2, DCAF8L2, ALKBH3, SMPX, TSFM, MAP2K6, FLAD1, PTPN4, DNM1L, IDI2, ATP5F1B, SMIM8, METTL15, PEX7, SHMT1, FH, C16orf95, HARS2, EFR3B, CACYBP, SDHAF2, DCAF8L1, MRPL35, CHCHD2, PHPT1, NAPEPLD, NDUFA8, RBKS, UQCC1, SDHC, ME3, EIF3K, DPH5, TFB2M, CARNMT1, PTCD3, COG2, FAM149B1, TMEM230, VEGFB, RBM17, GSTZ1, PPP1R16A, EIF2D, NDUFS1, UQCC3, ABCC6, TTC5, MCUR1, NREP, PDHA1, DCTPP1, HDIP1, UGP2, MRPL16, NDUFS6, SLC25A12, DLAT, GSTM3, SUPT4H1, SLC25A19, ECHDC1, ATP5PO, ABHD14A, CEP20, EOLA1, DELE1, MRPL41, ANKRD26, GOT2, HYAL1, NUDT8, DDT, MLEC, CYC1, PMPCB, ATPAF1, SLC25A30, DLD, UQCC5, PRDX5, SUGCT, DECR1, MTO1, MSRB2, RMND1, PDHB, SUPV3L1, L2HGDH, UQCR10, RPS19BP1, MRPS18B, MAP2K4, LDHD, MRPL22, HCCS, PNPLA4, CENPL, MKKS, PHYH, OXA1L, COQ2, COPRS, PAQR4, SPRYD7, PIH1D1, AFG1L, PRADC1, PIGX, ATP5PB, ATPAF2, NDUFA9, MRPL19, COPS8, GALK2, NDUFB7, SH3BGR, AUH, BIVM, BNIP3, PXMP2, GTF2IRD2, MAPDA, FASTKD1, GRPEL1, AAMDC, MTFP1, CYB5B, VTI1B, CLASP2, NDUFB8, EIF1B, CDKN1C, TIMM21, MRPS35, SIRT5, ZC3H8, NDUFAF6, ALKBH8, NDUFS8, SUCLA2, STYX, VDAC1, ZCCHC3, RNLS, RRP36, MRPS22, ATP5MC1, TMEM242, COX19, AGTPBP1, PTPMT1, RWDD2B, SERPINA5, P2RY1, CSTF2T, ALKBH7, TMTC4, SPRYD4, SNX3, PPIF, ME2, ELP5, CBR4, WDR45, MRPS5, SPRN, KICS2, COPS3, SLC38A2, BCKDHB, ATP5MC3, GYPC, GOT1, NDUFS2, SNF8, TIMM17A, MPC2, AQP4, HDDC3, HMOX2, NDUFV2, MRFAP1, ETFBKMT, FASTKD4, ACAP1, BDH1, NARS1, DYRK4, EGFLAM, PCBD2, NIPSNAP3B, EIF2B3, SKIC8, COQ10A, DNAJC25, GFM1, MRPS18A, UQCRC1, CDKN2C, ACP1, COX14, LRRC28, LIPT2, FDX1, GINM1, NADK2, CLYBL, NDUFA11, FTCDNL1, ITGB6, SELENOS, ADHFE1, RALGPS1, C17orf75, FAHD1, DARS2, CA2, CCDC91, MTRES1, ISOC2, MB, COX4I1, COQ9, ITGB1BP2, HINT2, PFDN1, WBP4, METAP1D, HOXA10, PEX3, PUDP, IMMT, PTPN20, GFM2, KIF22, CAV3, FASTKD5, NDUFB11, DNAAF10, APOO, RPS6KC1, INCA1, C6orf136, ECI2, DLST, MFF, COQ3, UQCRC2, ANAPC16, DHRS4L2, ATP5F1A, CHCHD10, MIMS1, CPEB3, HS3ST5, LMO1, METAP2, BANF1, SNAPC5, RBM18, PTCD2, PLAAT1, STRADB, DHRSX, LAMTOR1, SMG8, PPT2, SNX24, NME6, NDUFAF8, CNEP1R1, SERAC1, ICAM3, PRORP, TRPT1, UAP1, NCBP2AS2, NDUFA10, DRG1, QRSL1, COPB2, FNDC5, DESI2, ZNF511, AURKA, SYNGR1, PTER, MYORG, GATB, GLRX5, EIF4EBP1, GLUD1, NDUFV1, NUDT9, TACO1, RAD17, TRIM16, PSPH, APOOL, GPR155, GTF2IRD2B, TIMM13, ZMAT5, SMIM20, SLC25A3, SLC25A11, FTH1, RNF130, MAIP1, MYL12A, NUDT13, NIPSNAP2, ANAPC15, FBXO44, B3GALT1, TMEM47, FLRT3, ATPSCKMT, LTA4H, TIMMDC1, JTB, NT5C3B, TRAPPC11, NEMF, CDK15, INIP, ARHGEF6, UCKL1, RNF144A, RAP2A, AKAP7, HMBS, RCN2, HSDL1, TPMT, CKMT2, LRRC39, CEP76, GGCT, MICU2, HSBP1L1, WDR47, XPA, ISCA1, PLRG1, BAD, SNUPN, PDZD9, HLTF, RMP64, PTGR2, GTF2F2, COX8A, DHRS4, SDHB, NTAQ1, CISD3, MRS2, ACOT8, LYPLA1, CMAS, HEATR5A, PRDX3
Column: aging-12-102653-s004..xlsx-M9-Corresponding_approved_gene_symbol
Caption: muscle (Figure 1). Lists of all genes comprising each module can be viewed in **Supplementary Table 1**

Genes (565): SCP2, KCNB1, BCKDHB, AUH, USP4, NARS1, MLEC, RPS19BP1, TFRC, UQCRFS1, FTH1, GLO1, METTL15, COX11, NDUFAF6, TMEM242, LDLRAD4, ENY2, INCA1, CNOT6, GYPC, KLF12, CHCHD10, ETFB, NDUFAF8, NIPA2, RPP25L, ACP1, PHPT1, MRPL58, LTA4H, ARV1, CNOT7, SKIC8, SNAPC3, VDAC3, HMBS, TRIM16, EEF1G, BIVM, RNF130, DBT, FAHD1, CHCHD3, MRPL22, UROD, ENPP5, HDIP1, MPC1, FHIT, UQCRC1, ABHD1, EID1, L2HGDH, GEMIN7, DUSP13B, TOMM40L, MRPS17, ECI2, SNRNP25, SH3BGR, LDHD, GLUD1, RCN2, MKKS, HSDL1, HES6, DDT, FBXO44, TRPT1, MTG1, STIMATE, FBXO6, GINM1, AKAP19, NEMF, CSTF2T, METTL21A, PMF1, PLPBP, VDAC1, NIPSNAP2, MRPS18B, MYL12A, SLC25A4, ETFDH, NAPEPLD, NDUFS3, AOPEP, LYRM1, ZNF511, SIVA1, ACOT8, ZDHHC4, FAM185A, RALGPS1, SELENBP1, TAF13, RMP64, HCFC1R1, MRPS15, EIF2D, WDR47, CBR4, SAP18, PIK3C3, AFG1L, ICAM3, IL11RA, DELE1, LACTB2, ITGB1BP2, GSTM3, VDAC2, CHCHD7, CYCS, PTCD3, KIFBP, TARS1, DECR1, HEATR5A, CACYBP, ALKBH3, GATB, CYB5B, TIMM13, ISOC2, COG2, EIF2B3, ZC3H8, DLD, EMC4, PPP1R1A, LONRF1, DNAJC25, TIMM21, PPIE, COX14, SMG8, MASP1, COX8A, SPRN, ARMC1, ME2, TTC5, PTER, METAP1D, ACADM, SMIM8, GCAT, PUDP, CPEB3, NDUFAB1, NDUFS7, FDX1, POLR2J2, COQ9, LYRM7, MPC2, CDK15, SPX, XPA, PPT2, RAP2A, JTB, NDUFS2, STYX, BNIP3, UBR2, HYAL1, MTERF4, UQCC1, EIF4EBP1, MAP2K4, SNX24, MRFAP1, SLC30A9, HLTF, ACAP1, PIK3C2B, PRADC1, CHCHD2, GOT1, MRPS35, ANAPC15, GTF2IRD2, DESI2, PTCD2, MTARC2, FKBP3, NUDT9, AAMDC, AP5M1, HIBADH, CLASP2, FITM1, FTCDNL1, NDUFA11, NUBP1, CKB, AGTPBP1, DHRSX, CDKN1C, HINT2, SUCLG1, HARS2, FOXRED1, MB, FRMPD1, PCBD2, VAMP3, HNRNPA2B1, SMPX, GSTK1, IDI2, RHOU, NDUFB5, EMC9, SUGCT, ATP5F1A, DPH5, DCTPP1, UAP1, RNF14, SPRYD4, SERPINA5, TMEM230, BANF1, LAMTOR1, MMUT, NDUFB8, BAD, COQ3, CA14, RNF141, GTF2F2, WDR45, SDHAF2, SNAPC5, CNEP1R1, PRDX3, COPS8, NDUFS1, SIRT5, CARNMT1, SLC25A19, ARHGEF6, B3GALT1, PNPLA4, MFF, MDH1, VEGFB, RAD1, NUDT6, NTAQ1, CEBPD, GFM1, HSBP1L1, RWDD2B, FASTKD5, MAP6D1, NDUFAF3, DDTL, CEP76, GPR155, ABHD14A, EOLA2, GTF2IRD2B, MTRES1, NDUFAF7, MICOS10, SLC25A30, RNF5, C17orf75, TRAPPC11, AIFM1, HMOX2, MPHOSPH6, ANK1, WBP4, MIMS2, MRPS7, ISCU, ISCA2, UQCRC2, RRP36, SHMT1, BOLL, METAP2, PDHB, COQ2, ELP5, CAV3, MCCC2, PEX3, MRPL19, CYC1, MTX2, GSTZ1, MCMDC2, MRPS9, UGP2, NDUFA9, RGN, LYPLA1, NDUFV1, TRAPPC5, TMTC4, PMPCB, NDUFB10, MYORG, SMIM20, RBM18, ATP5PB, ATPAF2, SYNGR1, EIF3K, DNAAF10, KIF22, FAM114A2, ATP6V1E1, TXN2, DRG1, SUPV3L1, PNKD, PTPMT1, MRPL16, IMMT, MMACHC, RNLS, LPL, ETFBKMT, PAQR4, GALK2, ZMAT5, NIPSNAP3B, PHYH, LMO1, COX4I1, EOLA1, GLRX5, PLRG1, COPS3, NREP, DLST, MICOS13, MAP2K6, SPAG7, SPRYD7, WDR83OS, TACO1, RBKS, MRPL41, ABHD18, MTFR1L, SELENOS, GATD3, PIH1D1, FMC1, SNUPN, PPP1CC, STOML2, STRADB, ACAD9, MECR, FH, NME6, NDUFB7, DHRS4L2, CCDC125, OXA1L, SERAC1, PDZD9, ANAPC16, CARS2, ATPSCKMT, HDDC3, OTUD3, ATP5PO, RAD17, TSFM, MIMS1, C6orf136, SURF1, NDUFC1, SDHB, MRPS18A, SLC38A2, MRPL57, MRPS12, COX19, FLRT3, NUDT13, RBM17, BDH1, HOXA10, PTPN20, EGFLAM, PRORP, EFR3B, C1orf122, GALE, HPCAL1, ALKBH8, GFM2, RNF144A, CLYBL, TPD52L1, MRPS5, PHB1, UCKL1, COPB2, NDUFV2, CENPL, ADHFE1, RAB4A, ACAT1, UQCR10, CEP20, MAIP1, GTPBP8, SNX3, MRPS24, ALKBH7, PRDX5, PFDN1, MTFP1, TAFAZZIN, PEX7, ATP5MC1, SNF8, PTGR2, MTO1, POLR3K, FLAD1, TBC1D7, AURKA, METTL2A, ISCA1, DZIP3, NDUFS6, PCCA, TFB2M, DNM1L, LIAS, MAPDA, SLC25A12, NCBP2AS2, MCUR1, HCCS, PDHA1, NDUFA8, GRPEL1, CMAS, PXMP2, ANKRD26, UQCC5, SLC25A3, RPS6KC1, COQ6, PTPN4, PLAAT1, TMEM47, SUCLA2, DCAF8L2, FASTKD4, CCDC91, DLAT, ZNF808, PDSS1, DYRK4, ATP5F1B, UBA5, CINP, KLHL31, GHITM, UBB, QRSL1, FAM149B1, TIMMDC1, AKAP7, TMEM185A, DARS2, PIGX, ASPA, CA3, ATP5MC3, PPP1R16A, CWC27, UQCC3, RMND1, NDUFS8, CA2, C10orf143, MICU2, ALDH1A1, OXNAD1, RTN4IP1, CDKN2C, P2RY1, ABCC6, ETHE1, PSPH, CPPED1, MRPL44, ATPAF1, NDUFA10, CKMT2, MRPS22, HIGD2A, SHF, ARPC5L, ME3, LIPT2, FNDC5, ITGB6, TPMT, GGCT, MRS2, PDHX, NT5C3B, COQ10A, HS3ST5, ZCCHC3, FASTKD1, MRPL35, ARL1, MTIF2, NDUFB11, EIF1B, MED20, C15orf61, KICS2, ECHDC1, LRRC39, TMEM150A, ETFA, LRRC28, SUCLG2, COPRS, C16orf95, NKIRAS1, RCCD1, NUDT8, APOOL, PPIF, CD274, CISD3, GOT2, ZDHHC16, COX5A, SMCO1, DCAF8L1, SLC25A11, MSRB2, VTI1B, INIP, SDHC, SUPT4H1, ZCWPW2, NADK2, DHRS4, APOO, TIMM17A, AQP4
Column: aging-12-102653-s004..xlsx-M9-Associated_HGNC_ID
Caption: muscle (Figure 1). Lists of all genes comprising each module can be viewed in **Supplementary Table 1**

Genes (563): ENY2, MTIF2, LPL, MRPS24, RNF14, NIPSNAP2, MECR, HES6, HDIP1, HNRNPA2B1, FASTKD5, UQCC5, RAD1, HSBP1L1, TMTC4, TIMMDC1, DNAJC25, GTPBP8, MAP6D1, CHCHD10, COX19, PDHA1, GSTZ1, KLF12, DYRK4, PLPBP, POLR2J2, HARS2, SH3BGR, SIVA1, MASP1, RNF5, COX5A, NDUFB7, C6orf136, MRPL58, PPP1CC, MICOS10, NDUFS6, CPPED1, PXMP2, CBR4, STYX, CKB, EIF1B, CEP76, GSTM3, TPD52L1, DHRS4, SLC25A30, PUDP, PRADC1, SHF, GTF2IRD2, RGN, SURF1, METTL2A, SYNGR1, COQ10A, RPS19BP1, ATP5F1B, COX8A, TOMM40L, TSFM, SNUPN, MCUR1, NDUFS8, KIFBP, NDUFS3, KLHL31, ABCC6, BOLL, CDK15, P2RY1, MICOS13, GOT1, UBA5, ARL1, PPP1R16A, IDI2, STIMATE, RBKS, LDLRAD4, FBXO44, CMAS, ISCU, SPAG7, SLC25A11, DLAT, COX14, AUH, CEBPD, BAD, MRS2, ZCCHC3, COX4I1, GEMIN7, SDHC, STRADB, UQCR10, OXA1L, TMEM185A, FOXRED1, ANAPC16, ALKBH7, COQ6, EID1, PTPMT1, LYPLA1, LACTB2, TAFAZZIN, RMP64, ATP5PB, ITGB1BP2, PLRG1, PTPN4, APOOL, SPRYD7, ISOC2, MICU2, CNOT6, HCFC1R1, CD274, PTCD2, SERPINA5, CHCHD2, MAPDA, MPC2, FRMPD1, NUDT9, ETFA, EFR3B, NDUFV1, WDR45, PHYH, ATP5F1A, ACOT8, VAMP3, PHB1, BIVM, NADK2, MAP2K4, CINP, TRAPPC11, NDUFA11, DLD, TXN2, UAP1, CLASP2, ZNF808, FAHD1, ZNF511, FH, NUDT13, NDUFS7, COPS3, SIRT5, SNAPC5, DRG1, CARS2, COG2, FASTKD4, HOXA10, NIPSNAP3B, UROD, APOO, XPA, HIGD2A, KICS2, ARMC1, COQ3, UQCRFS1, CNEP1R1, GCAT, CARNMT1, FDX1, FLRT3, TTC5, RNF141, ME3, COPB2, ISCA2, RAP2A, ATPAF2, LONRF1, WDR47, SUCLG1, ETFDH, SNX3, RAD17, SUCLG2, TARS1, PDHB, PSPH, ZDHHC4, DHRS4L2, PPIF, SNAPC3, RTN4IP1, RPS6KC1, OTUD3, MRPS9, NDUFA8, RALGPS1, OXNAD1, CACYBP, VTI1B, TRAPPC5, GFM2, DARS2, NDUFS2, DELE1, HMBS, SCP2, AKAP19, GLRX5, RNF130, SELENBP1, CDKN1C, DECR1, MRPL35, PMF1, ICAM3, MRPL57, GRPEL1, MFF, PIH1D1, ATP6V1E1, ECHDC1, GTF2F2, FAM185A, MAIP1, AGTPBP1, NDUFA9, GSTK1, ADHFE1, PMPCB, ALKBH8, KCNB1, NEMF, COQ9, SNX24, MRPL44, NCBP2AS2, RMND1, PEX7, PRDX5, MDH1, GPR155, MRPS12, PRDX3, ALKBH3, NKIRAS1, RNLS, TRIM16, CYCS, LYRM1, SLC25A3, ACAT1, IL11RA, METAP1D, MIMS2, MB, AIFM1, DESI2, EOLA1, MRPS5, SLC30A9, RAB4A, DDTL, PRORP, CPEB3, NME6, EGFLAM, FASTKD1, LIPT2, NDUFAF7, NTAQ1, ANAPC15, ANKRD26, AP5M1, CYC1, SUCLA2, CCDC125, MRPS35, SELENOS, MAP2K6, DBT, ETHE1, ATP5PO, HLTF, SLC38A2, SDHB, RWDD2B, UBR2, LAMTOR1, SAP18, GOT2, BNIP3, GALE, C10orf143, FMC1, EEF1G, PDHX, UQCRC1, USP4, RNF144A, BANF1, C17orf75, HYAL1, PPIE, CSTF2T, ATP5MC3, SERAC1, HPCAL1, NIPA2, MTRES1, GLO1, NUBP1, FTCDNL1, RHOU, ALDH1A1, LDHD, ISCA1, POLR3K, COQ2, TMEM47, HINT2, RCN2, ZC3H8, MSRB2, SPRN, NDUFAF6, SMIM8, INCA1, EOLA2, FAM149B1, EMC4, ZCWPW2, TIMM13, ARPC5L, TFRC, EMC9, IMMT, GHITM, COPS8, SLC25A19, PHPT1, MRPS18B, VDAC1, RCCD1, DPH5, QRSL1, TAF13, PIGX, DZIP3, GLUD1, SUPT4H1, MRPS15, MTARC2, SMG8, HDDC3, GATB, VDAC2, CDKN2C, CHCHD7, CEP20, C1orf122, MTX2, RPP25L, ATP5MC1, PPP1R1A, CLYBL, ABHD18, MYL12A, RBM17, B3GALT1, NUDT8, FHIT, TMEM150A, TIMM21, MRFAP1, PAQR4, NREP, L2HGDH, MCMDC2, NDUFAF3, ACADM, KIF22, MYORG, TRPT1, CA14, FITM1, SNRNP25, DHRSX, MTFP1, PIK3C3, SPX, SNF8, MRPL19, PTER, NARS1, PIK3C2B, TACO1, VEGFB, GTF2IRD2B, MKKS, ABHD1, PCBD2, CA3, CHCHD3, ZMAT5, PPT2, ELP5, VDAC3, ARHGEF6, CCDC91, SUGCT, LYRM7, PDSS1, MED20, CAV3, ECI2, ANK1, CENPL, PFDN1, ACP1, LRRC39, SMPX, NAPEPLD, SMIM20, ZDHHC16, PTGR2, NDUFB5, MRPS22, UBB, ENPP5, HEATR5A, DCAF8L2, NDUFA10, GGCT, SMCO1, ACAP1, MRPS18A, SKIC8, ABHD14A, C16orf95, WBP4, PNKD, NDUFAB1, DNM1L, SDHAF2, BDH1, METAP2, INIP, UQCC1, RRP36, NUDT6, DCTPP1, HCCS, LRRC28, AOPEP, FLAD1, TMEM230, MTFR1L, MMUT, WDR83OS, NDUFC1, EIF2B3, HIBADH, ME2, EIF2D, CWC27, ARV1, HS3ST5, FBXO6, AAMDC, AQP4, CNOT7, MRPL22, PEX3, SLC25A4, NDUFV2, GINM1, UGP2, METTL21A, NDUFAF8, AURKA, AKAP7, MTO1, SPRYD4, JTB, COPRS, RBM18, FTH1, DDT, UQCC3, ASPA, ETFB, C15orf61, DNAAF10, MRPL16, CYB5B, GATD3, UQCRC2, PTCD3, MRPS17, TPMT, STOML2, TFB2M, LMO1, LIAS, MPHOSPH6, MRPL41, ACAD9, FKBP3, GALK2, SLC25A12, TIMM17A, MLEC, PLAAT1, MTG1, GFM1, MMACHC, ATPSCKMT, HSDL1, MRPS7, GYPC, UCKL1, ETFBKMT, COX11, FNDC5, PNPLA4, NDUFB10, NDUFS1, DLST, CISD3, BCKDHB, TMEM242, PCCA, NT5C3B, MIMS1, AFG1L, NDUFB8, EIF4EBP1, SUPV3L1, MTERF4, MCCC2, CKMT2, MPC1, CA2, SHMT1, EIF3K, NDUFB11, ITGB6, ATPAF1, PTPN20, LTA4H, FAM114A2, DCAF8L1, METTL15, PDZD9, HMOX2
Column: aging-12-102653-s004..xlsx-M9-Associated_Ensembl_ID
Caption: muscle (Figure 1). Lists of all genes comprising each module can be viewed in **Supplementary Table 1**

Paper: PMC6977671 (part 3 of 10)
